Paper: PMC4034764
Source: Rummagene, which extracts columns of genes from supplementary tables. Genes are given as human symbols even where the study used another organism, and not in the table's order.

Column: NIHMS554252-supplement-02.xls-Sheet1-Unnamed_2
Caption: VI, transiently induced transcripts (between 6 and 72 hr, n = 64; Figure 2B; **Tables S1**)
Genes (651): PCSK6, SORCS2, RNF220, NUP210, MMRN1, PDGFD, NHLRC3, ETV7, KCNC4, PRR15, PPFIBP2, MMP28, TGM1, ANXA3, TINAGL1, NRARP, LRRC61, TDRD5, MST1R, C10orf95, SACK1B, NR3C2, SLC2A9, DLL1, KLF3, FGFR3, SLC1A1, MBP, MACROD2, SMPDL3B, TP73, FDXR, RNF128, USP2, TMEM65, ZDHHC23, SLC6A11, SERPINB3, SYT8, ICA1, PITPNM3, MAFB, SGK3, CCL28, ZDHHC21, OVOL2, FAM241B, SCG2, GATA6, CMIP, FHOD3, DENND2D, ALDH1A3, KHK, PROM2, PCLO, ZFAND4, NT5DC3, NTSR1, SHROOM2, IL12A, CTSV, CD44, FRAS1, SLC47A2, TERT, HES1, LRRC8B, SAMD10, MYO5C, ELAVL2, NECTIN4, VIPR1, CROT, BBOX1, LAMA3, TMEM144, GUCY1A1, MAP3K8, MARCHF9, RAD9B, SLC7A5, CLMN, CGN, KCNIP3, PLS1, FGFR2, KRTCAP3, TPRG1, SLC16A6, SH2D5, TENM4, FZD10, TPD52, EML5, NMU, CCDC88C, CCNA1, KIAA1671, PDIK1L, SPTB, JAG2, ANXA8, ZNF749, INPP5J, ADAM8, ZC3H4, FAT2, OAS3, ATP8B1, PRG2, DST, TF, RORC, POF1B, RAB17, IGFALS, MATN1, DSC2, TJP3, MYO6, LIPG, RXRA, RAB38, CEBPA, RDH16, DENND1C, TM4SF19, ZNF165, PPARGC1A, CLCA2, OLFML2A, SORT1, SLC12A7, MPZL2, PLCH1, MROH6, CALML3, UGT1A10, MISO1, SLC1A3, ANKEF1, TACC2, FYB1, CACNA2D3, PLD5, IL4R, SVIP, EPN3, TNFRSF21, NIPAL4, IRF6, CBLC, ESPN, ABHD17C, VEPH1, GCH1, ZNF488, S100A8, RGS16, PICK1, PRSS8, GPLD1, GSC2, KIF27, SAMD5, PM20D2, RUFY3, LAD1, HBEGF, ARHGEF16, B3GAT2, MCOLN2, KRT16, GRAMD2A, DAB2IP, ZBED2, TRIM7, DNAJC30, SNTB1, GRIP1, RAPGEFL1, RHPN1, P2RY2, TGFA, RASSF6, TLCD4, NIPAL3, PTAFR, RALGAPA2, SERPINB13, CRACDL, ARFGEF3, EOMES, COL17A1, ANXA8L1, RSKR, AP1M2, EPSTI1, ZRANB3, EPCAM, TNFSF10, A2ML1, FERMT1, ADGRF1, MATCAP2, SAPCD2, RHOV, AP1S3, GRHL1, PRKAR2B, LARGE2, LRATD2, S100A9, CARD10, ELL3, DBNDD2, EPB41L5, TNFRSF11A, PIK3C2B, ENTREP1, WDSUB1, GLB1L2, CRB3, CELSR2, BCL11B, CKMT1B, FA2H, STMN3, CAMK2B, KIAA1217, FZD5, ZNF750, PALLD, IL1A, ARHGAP27, INPP5F, RAB3IP, MAPK4, CACNB2, ENTPD3, ESRP1, DAPK2, TMEM139, SIGIRR, MNMIP1, PTPRF, ITGB6, LOXL3, SLC45A4, VLDLR, IL1R2, NOXA1, RASEF, P2RY1, LAT2, CXCR4, ACTL8, ARHGAP8, SQOR, VSNL1, LAMC2, HIVEP2, KRT17, ABTB3, KLK10, GSE1, DAPP1, HES7, C2orf15, PLLP, IL1RN, THEM6, CDH1, BAG1, TBC1D30, FOXA1, IFIH1, TSPAN18, MARVELD2, CLTB, SOX7, IGSF3, PRDM12, AOPEP, NGEF, KRT24, PDX1, RETREG1, PIK3AP1, NHS, TMC7, OTULINL, PLEKHH1, GARNL3, SNN, ADAP1, GALNT18, GRAMD4, KANK1, SIRPA, MALL, ROR1, AGRP, GFOD1, LRAT, HPDL, IL20RA, MAP3K9, ZBTB7C, RHCG, STOX2, FAAH2, PHACTR3, F12, CYP1B1, GPC4, ITGA6, EXPH5, NOG, DSG3, AGPAT3, GLS2, ZNF620, SH3YL1, DOP1B, CKMT1A, GLDC, SLC44A3, SNX10, F11R, PRAG1, KRT80, TNFAIP2, TP63, SLC47A1, DOCK8, ZNF519, NUDT11, GMPR, SCNN1G, NALF2, BLNK, SPINT2, TPD52L1, DMD, TRIM6, TMCC3, AHR, OTUD7A, TFCP2L1, UGT1A1, GSAP, LONRF3, PTHLH, WFDC2, TNNI1, PCDHAC2, SCNN1B, TOP6BL, RTN4RL1, PAG1, NRP2, CISH, WWC1, FZD8, PODXL, PPP1R9A, EPHA6, NUAK2, ST6GAL2, IL7, SLC27A2, MED12L, KLHL36, ADGRF4, CDKL1, AKNA, ADAP2, CFD, WDR17, ANKRD22, PAK6, MMRN2, GCA, SLC1A6, PKIB, SAA2, HESX1, EPB41, SOX15, DDN, OCLN, SPTBN2, KLHL13, PPM1L, PAIP2B, NOTCH1, ANKRD2, UNC5B, HNRNPA1L2, SLC9A9, BDKRB1, HS3ST1, IGSF9B, ABCA12, ESRP2, GLRB, CLMB, L2HGDH, IP6K3, RASL11B, FZD3, FXYD3, DOK7, CPNE4, PCDHA11, NRG1, MFSD6, LLGL2, EEIG1, BSPRY, OAS1, TNK2, TPM3, C9orf85, HSD17B8, ICOSLG, SYBU, CXADR, PLCH2, PER3, HR, LPAR3, XK, TMEM40, SH3GLB1, POLR1B, FBRSL1, TLL1, MPP7, TMEM184A, HELB, INAVA, TET3, DEAF1, S100A14, CYFIP2, CHDH, XDH, MAL2, SRGAP3, DAGLA, GPM6A, SLC37A2, NRG4, MTARC1, RNF125, CHODL, COCH, DYRK2, NUP42, CLCN5, SEMA3A, FAM107B, GPR160, IRF5, EYA2, VDR, PLCXD2, BDKRB2, PCGF5, ABCG2, SAA1, TPK1, TMC5, PCDHAC1, MXD1, ESYT3, FRMD5, XKR6, GRB7, JAG1, ARHGAP26, ENPP5, CA2, MTARC2, ZP3, RIPK4, WNT7A, ATF7IP2, RGS3, SHTN1, ZNF706, PRKCQ, RASAL1, NUP62CL, ZBED3, TMEM125, CEACAM6, SLCO4A1, PPP2R2C, TNNI2, SERINC2, PI3, FREM2, NECTIN1, SPEF2, HOOK1, IL15RA, PLPP2, GDPD1, SH3GLB2, PLPP4, TIMP3, BHLHE41, SLC16A9, NME8, PPIP5K1, SEL1L3, RTKN2, ARL4C, RAB27B, ADAM12, PWWP3B, ACER2, C1orf210, INPP5D, ZNF619, ZBTB21, CXCL16, MAFA, TSPAN1, ADGRG1, CDS1, PRR15L, RPS6KA5, CYP27B1, KLRG1, GRHL3, EPPK1, FOXQ1, CNTNAP2, PTPRZ1, ST14, NBEAL2, GATM, CDC42BPG, KLHL8, HAS3, ZNF77, SPRY1, MAPK13, LRIT1, PSAT1, RYR1, MGAT4A, B3GNT3, MTSS1, TMPRSS13, KBTBD13, PPM1H, STON2, SERPINB4, SNAI2, TTC22, GCSAM, PPP4R4, AHNAK2, PALMD, IL17RE, KBTBD11, LCP1, SCEL, DLK2, KRT15, CRACD, IL1B, BTC, EPHA1, SP8, ARHGAP25, EAF2, DGKG, HES2, NWD1, HSD11B2, MTHFD2L, NPR2, VPS37A, RASSF5, DTWD2, KDF1, AQP3, PPARGC1B, C1orf116, FAM184A, SMCO4, MYB, SECTM1, SORL1, RPS6KL1, SLC22A23, IL17RB, RNF43, IRAK1BP1, SAA4, CYRIA, GNAL, APCDD1, CNTNAP3, CYP4F3, KCTD12, MARVELD3, SYNJ2, FOXI1, BIK, LAMP3, ZSCAN31, COBL, PARD6B, EHF, KCNQ5, P4HTM, GJB2, BMAL2, ADARB2, ANK3, CLDN4, GPR37, RAB25, ZCCHC2, SYN3, MYEF2, CLDN1, FBXO25, PPP1R14C, BCL7A, NDRG2, AK4, SH3RF2, CHST3, TBC1D4, SYK, ABTB2, CCDC88B, ARHGEF4, MREG, LIPT1, FUT1, PEX26

Column: NIHMS554252-supplement-6.xls-Sheet1-Unnamed_2
Genes (919): OR8B8, TMEM130, OR8A1, OR2G6, KRTAP10-1, KRTAP5-9, OR10A2, FGD3, DEFB136, CHRNA4, MYT1, TMC2, SIGLECL1, ACTL7A, GAGE10, SIGLEC7, PDYN, GAGE2C, OR4S2, PRSS1, OR2T4, SLC25A47, OR5AP2, OR1D5, TRIM64, ZFHX3, MYO18B, ASCL3, LILRB4, ETV3L, CYP11B1, OR9G9, OR2M3, AK5, OR2T1, OR1E1, OR6K3, PGA3, GML, ASB12, CLEC3A, FRMD3, OR10K1, OR51B6, PSORS1C1, IFNA10, ORM1, PADI2, OR2T12, OR51D1, OR7C1, PAGE3, CAMK1G, SYT6, RPTN, NLRP10, KRTAP5-3, SPRR4, PABPC1L2A, ZDHHC22, DCSTAMP, POTEE, GATA4, SS18L1, GNG13, OR5M10, OR2F1, COL20A1, CT45A3, GDF3, SLAMF1, NOXRED1, OR56A1, TCHHL1, OR4F6, OR10Z1, PRAMEF10, OR10G4, NPFFR1, OR2T29, TBX4, CYP2F1, GALNT17, OR1N2, XAGE3, OR2M7, OR5M1, CCDC33, OR9G1, ZNF705A, KRTAP9-8, PSG8, PPIAL4G, FOXD4L4, MYBPC2, PSORS1C2, OR6B2, WFDC10B, UGT2A3, PRAME, MC4R, OR10G3, NOS1, FCRL6, SPANXN1, GDF1, PRAMEF6, OR13C8, DPEP3, OR2Y1, CLEC5A, SCUBE1, LYZL6, GPR55, LRRC52, CIBAR2, PAGE1, KCNIP1, MUC12, SLC45A2, TMT1B, RAB3B, SFTPA1, SIGLEC1, MYO1A, CSTL1, LGALS14, CSH1, ERVW-1, DEFB4A, OR7A5, ZNF256, CST1, PGLYRP2, THEM5, OR4D9, DEFA5, OR13C2, OR1S2, MMP26, OR2S2, OR4K15, PCDH10, OR5H14, GRAPL, REG1A, CMTM5, TRIM64B, CCL4, UPK2, IQSEC3, KNG1, FABP7, SSX5, USP6, PKLR, CXorf66, MAGED4B, SLC6A1, KRTAP26-1, OR52J3, TDRD10, DUSP21, DEFB108B, SLC36A3, ANKRD20A1, KRTAP5-8, LRRC4C, POTEC, KLHL3, POTEG, HOXC12, UNC45B, SV2A, OR10G2, OR2T5, FAM90A9, GSTM5, ZP4, KPRP, XAGE2, CTSG, TRIM77, RNASE13, CD34, DEFB107A, F2RL3, CCL4L2, OR2T34, PAGE2, OR6C6, CEACAM21, APOBEC3D, GAGE4, SLC38A3, MYO15A, DRC7, SYT3, CYP2B6, NCKAP1L, PTPN5, ENPP7, BMP10, CD209, PRM2, OR2M4, OR5L1, LCP2, LILRA6, TPPP2, OR4N4, OR52E2, CYP2A6, CRIPTO3, OR10J1, KRTAP19-6, HCRTR2, CATSPER1, MX2, SEMG2, CTAG1B, PRSS2, FAM90A1, BPIFB6, UGT2B4, LRTM2, LILRA1, KRTAP21-1, KCNE1, MC3R, S100A7A, CCL5, ENPP6, PRAMEF25, OR1A1, FCER2, KIR3DL3, LILRA3, AQP7, UGT3A1, PRR30, SCN9A, OR2J2, VCF2, USP17L3, VCX3B, SYT2, OR7A10, SPATA31C1, XAGE1B, UBQLNL, PSG7, DNAH3, PLA2G10, KRTAP8-1, RGR, OR52N5, RSPO4, LRRC71, KCNJ12, PCDHGA3, LCE3E, SPIC, CEACAM5, BRINP3, ZNF541, PGA5, KRT37, OR6C3, OR1N1, OR56B1, ROPN1B, CTAG2, SLC26A8, CTLA4, RNASE3, DEFB104A, VCX, CSAG1, IGSF1, PRR21, TREML1, H2AC1, CRIPTO, SMIM24, GPR84, KRTAP4-12, KCTD19, INMT, KIR3DL2, NPTX2, SLC22A17, KRTAP5-11, LYNX1, NBPF1, CYP2A7, XCL2, PSG2, TAT, KRT82, OR10H4, OR14I1, SVOP, SLC5A9, DPPA2, ITK, KRTAP10-12, FCAMR, ABRA, CRYGA, CST4, OR56A4, C10orf53, CYP8B1, OLFML2B, TEX12, CD1C, CCDC141, CD84, OR10H5, RNASE2, PSTPIP1, OR2V2, REG3A, GAGE1, UGT2B7, OR2M5, OR2A14, KRTAP13-2, MAGEA12, KRTAP5-10, SLC6A7, MMRN1, FRMPD2, KRTAP2-4, CCR8, GH2, LRMDA, OR8J1, OR2F2, OR1L6, POTEB, BTNL3, PSG9, SHISAL2A, RNF183, LRRTM1, HSPB3, TSNARE1, DNAJB13, MYH2, OTOA, DEFA1, KRTAP9-3, RGL3, DPPA3, KRTAP10-7, TEX28, FAM135B, MYBPH, WFDC9, SPANXC, GRAP, SEC14L3, CRYGN, MAGEB6, OR4Q3, OR5M9, C10orf71, GRM1, IGFBP3, KCNA10, GARIN4, OR2M2, APCS, ARL17B, TBC1D28, ANKRD30BL, TUBA3C, LBP, NCF1, LINGO1, FRG2, PRDM16, RIPK3, TIFAB, APLP1, GREM2, WFDC10A, DHRS9, OR13C5, SPRR2G, LDB2, GPR32, USP17L8, TRIM43B, OR52K2, KIR2DS1, CEND1, LIN52, IGDCC3, OR4M2, OR4D11, GOLGA6C, CPXM2, OR2T11, PRAMEF1, PSG5, OR11H6, SSX3, TMIGD2, CCDC122, OR2G3, OR2T33, ACTG2, FBP2, OPN1LW, GDPD4, OR4C13, CTRB1, KCNH1, KIR2DL5A, MYOC, SPANXN2, CSAG3, PCDHA3, MKRN3, DSG4, OR4M1, VCX3A, OR1S1, PSD2, PARVG, DHRS7C, PSG3, TMC3, SNTN, OR2T10, CCL4L1, SLC34A1, VWA5B1, CALCA, OR4C46, OR2T35, SLC35G5, OR4X1, TRIM51, C4BPA, RPRM, SAXO1, LILRB1, OR5F1, NANOGP8, OR6N1, SIGLEC10, NAA11, KRT72, FAM186A, OR2J3, SSX7, GAGE2B, GAGE2E, NTSR2, TAS1R2, CHRDL2, OR3A2, HAVCR1, OR9A2, NSG2, KIR2DS4, IQCF2, GOLGA6L1, GPR42, SPMIP3, OR11H1, OR4A16, PGLYRP4, SLC18A2, PSG6, PROP1, TRIM48, SPIB, OR51G1, ATP1A4, TMEM202, HAVCR2, CT47A11, CHRD, DCANP1, HTR3E, DRD1, SLC22A8, FRG2B, POTEH, BRINP2, KRTAP10-3, SLAMF9, LILRB3, FAM90A18, OR4A47, TRIM49, TGM7, OR10H2, ARMCX6, PRAMEF22, OR10H1, KRTAP3-1, MUC20, PRAP1, SH2D1B, AIF1, SERPINA9, HTR3D, MAGEB6B, OR8U3, SCGB1D1, CT45A6, C1QA, GLP1R, EFCAB8, OR51S1, PIANP, MAGEA3, OAS2, MAGEA9, RFPL4A, ODF4, MAGEA6, IL2RB, OR4K2, OR13G1, SPATA31A1, GRIK4, OR2L13, GRM8, SLC30A10, TEKT5, ITPRIPL1, LILRB5, OR6F1, FCRL5, MCHR1, LRRIQ4, ADCY10, DSPP, ARL17A, LGR6, PNPLA1, SPRR2A, ERICH6B, ORM2, CSHL1, ANXA13, OR2L3, OR10G9, KRTAP6-1, RAMP3, ZFYVE28, KCNA5, KIF1A, IL9R, PCDHB1, KCNN3, KRTAP20-1, OR2AT4, GSTA5, PSG4, OR1E2, OR7D4, FBN3, CR1L, FCGR3B, CSH2, KRTAP5-1, LMOD1, HRNR, OR5B12, FCGR3A, CXCR2, OTOG, CRB1, CYP4A22, PCP4L1, OR2L2, CHRNA2, GCM1, GJA8, OR5A2, FCRL3, OR4D6, DUOXA2, TPSB2, OR13A1, GFRA3, CACNG7, MBL2, SPANXA1, OR2T3, PRAMEF5, C1QB, TTLL2, LIM2, PCSK2, DUX4, OR1L4, CD248, CABP1, SLC35G6, PM20D1, OR56A3, CT47A7, HPSE2, UGT2B11, CATSPERG, MEP1A, CCR4, KRTAP5-2, PCDHGC5, CYP2W1, MUC6, CYP3A4, PSG11, OR1Q1, RHEX, SLC14A2, SPANXN3, KCNMB1, LCK, ATP1A2, OR4C6, GLRA1, IFNA1, SEMG1, CNBD2, NHSL2, FAM153A, DUX1, KIR2DS3, TRIM58, SPANXD, DEFB103A, SPAG11B, IBSP, ODAD1, HMGB4, TXNDC2, PRR20A, PRELP, NANOG, NIBAN1, CCL17, KCNK18, DRICH1, GAGE6, CFAP65, SUSD3, KLRG2, NLRP3, OR5A1, CD8B, OR4C15, RNF112, VSX2, CREB3L3, PIK3R5, HNF1B, OR10K2, FGFR1, OR10G8, OR10G7, PTPN7, KRTAP19-1, DGAT2L6, OR8D2, OR10C1, SSX2, SSX1, TIMD4, CCDC40, CD300LF, USP17L7, OR6Y1, OR4F17, CLRN2, MAP6, TPSAB1, BMP3, TRIM50, USP17L4, TNNC1, NLRP5, MAGEA2, HTR3A, HTR5A, TAS2R60, KRTAP10-5, ZSCAN1, ITLN1, SLC35G4, GSTA2, FGF16, ADGRF5, CT55, SPRR2B, DNAJC5G, FAM90A7, TRIM74, CELA3B, OR2T8, CAPN9, ZFPM2, NPIPB15, SLC39A2, SLC22A25, ANGPTL2, THY1, IL3, CT83, GGT1, CACNG6, UGT2B15, CA5A, TTC9B, BPIFB1, REG1B, PRG3, ZNF658, ACSM2B, VIL1, LILRA2, SCN1A, COL5A1, CT45A5, USP17L2, AQP5, KRTAP13-1, SSX4B, PRAMEF4, ZNF469, OR10J5, CYP2C9, PRAMEF7, FAM178B, OR11A1, PRB2, TAAR8, CLEC18A, FAM90A10, OR2L8, OR4N2, DRD5, GABRG2, OR5AU1, ACR, SH2D4B, OR10P1, PRAMEF8, FAM90A22, PRSS33, RIMBP3, OR11G2, SLC22A3, PIGR, ITIH6, TNFRSF13B, RFPL1, PSG1, CHRNB2, OR4F5, ICAM2, OR1B1, OR13F1, UGT3A2, SHISA6, HYDIN, OR10A5, FLT4, OR1G1, SNX31, GAGE12G, OR10Q1, ODF1, OR14A16, OR4A5, OR3A3, OPN1MW, BTNL8, ANKRD18B, HSD3B2, RSPH10B, SMN1, MDGA1, OR5M8, ZNF135, SIRPG, LILRB2, NEFH, SSX4, KRTAP10-6, DAO, OR5H1, PRAMEF2, IL20, RUNX1T1, CPSF4L, OR2T27, GYPB, POPDC2, EPS8L3, OR4D10, ITLN2, CPA1, OR6Q1, C20orf141, SLC2A7, CELA3A, FCGR1A, UTS2B, KIR2DS5, MUC7, OR6A2, GYPE, KRTAP5-4, ERVV-1, OR6K2, LCN1, OR2W3, REN, SPATA31A7, CD300A, MPIG6B, ANO2, ZNF253, LOC647264, VN1R4, LILRA4, CXCL12, CCT8L2, OR1I1, STUM, OR8J3, PLA2G2D, TRPC6, CD5L, PAGE2B, FAM47C, AMBN, PLA2G2F, KRTAP9-4, OR5H15, FOXD4L5, LACRT, SPANXN5, NLRP8, OR5AK2, ERVFRD-1, CACNG3, GRIA1, TRHR, MUC3B, OR8G1, TAS2R38, SPATC1, GH1, UGT2B17, PPIAL4A, CACNA1S, TMEM31, GABRA3, LEMD1, TRIM67, GAB4, CEACAM3, FAM90A16, LCE3D, OR5M11, PRB1, CHRND, OR4B1, LGALS16, GTF2IRD2, AQP2, C1QC, ECE2, SOX13, OR10H3, SMTNL1, EPB42, KRTAP10-11, LMO1, FSTL4, NXF2, CBLL2, KLK12, OR51B2, KLK2, OR8B3, CYP4A11, KRTAP10-9, GAGE5, OR14C36, CT47B1, OR4A15, HHIPL1, ZNF479, CCRL2, FCN3, OR7G2, GSTA1, CABP5, OTOP1, MPZ, OPRPN, KCNA6, KIR2DL3, UBTFL1, SCGB1C1, FAM90A23, TPTE2

Column: NIHMS554252-supplement-3.xls-Sheet1-Unnamed_2
Genes (449): PPTC7, DDI2, CPLX1, BBS5, SLC68A1, NTN4, STXBP4, BAGE3, KIF13B, MAP7, ATAD2B, C22orf23, FIP1L1, MZT2B, VPS13A, FGFBP1, OTUB2, SLC44A5, TNFRSF11B, CTNNBIP1, AIF1L, LRIF1, UBE2D1, TMEM182, CHN2, MBTD1, SYTL2, PLEKHH3, ATP5MC3, BLOC1S3, DCP2, EFNA3, KLF8, FNBP1, PHEX, HES6, PKP2, INTS6L, FANCB, FIBIN, SLC22A15, EPB41L4A, SDR16C5, KLHL11, TLE4, RTN4, ING3, GK, SMIM15, BORCS5, ARVCF, CAMKMT, ZBTB3, BCL2L11, MFAP5, CD14, CALML5, ADARB1, GPR157, ZC3HAV1L, NKX6-2, RAP2B, SGTB, HECTD4, IQGAP2, DDX6, RFX3, RAPGEF3, USP45, TSPYL1, ZNF138, SNX27, AP4S1, FAM76B, ANKRD13B, SPINK5, SRY, DISC1, PEX16, USP15, EPS8L1, ADH1A, ANKRD23, PODXL2, NKX1-2, PPL, KLHL4, MAPKBP1, KCNIP2, TRMT1L, ACTRT3, SMCR8, ANKRD9, DSC3, SFR1, GJC2, DNAJC27, SCAND3, FRYL, TRIM36, PRDM5, FZD4, STAT4, HDAC4, ABCA10, COX18, METTL2B, MYLIP, RAB11FIP4, GRSF1, NRN1L, KBTBD8, CXCL1, IKZF5, GAN, BTBD9, PTPRB, ZNF283, MGAT5, FRK, THAP9, PRR5-ARHGAP8, RAB14, ZNHIT2, ZNF431, DLX4, FANK1, PRTG, ZNF483, CARF, LYST, DRC3, MIF4GD, ELP4, ABHD13, SGPP2, RGS12, GPR141, GPR153, USP53, PARP11, INTS6, ATAT1, KREMEN2, NUDT8, KCTD4, ALG10B, ZNF441, PHF20L1, C21orf91, ISL1, CCDC186, YME1L1, MTCL2, KIAA1586, TOMM20L, TMPPE, ATP5F1D, ERBB3, EFCAB11, FUNDC2, MICAL3, SLC16A13, KCNK5, DPH6, C6orf52, ADH1C, CXCL2, PLPPR3, ARRDC4, PSMB9, FSD1L, SYTL1, OPHN1, LKAAEAR1, KIAA0825, MEIS1, EEF1A2, BLTP1, ISYNA1, ANKRD16, PARD3B, NALCN, NAALADL2, AFG2B, TRIM22, IGFBP2, ARL15, ARHGEF12, NBEAL1, NDP, LMTK3, DBNDD1, VWDE, PXYLP1, KBTBD7, BIRC3, MBNL3, ZNF493, SPIN3, NEU3, LGR4, FOXP1, FHIT, ZNF652, HOOK3, MINDY1, CNTF, MDM2, GAS1, HES4, CASZ1, TNIK, FRA10AC1, COL4A6, RWDD2A, RAPH1, BTG2, FBXL15, PER2, TMEM38A, TDRP, CMTM4, TEX9, PUS7L, CCDC7, ACOT8, ST8SIA4, TRIM66, CDK6, PCM1, PRRG2, LZTFL1, MEX3B, VPS53, USP43, INO80D, HBA2, PRP4K, HIP1R, RASSF7, KIF1B, POMK, WDR33, USP42, INHBA, PPIL4, COBLL1, PAK3, SPTLC3, WDR5B, SLC43A2, BRWD1, SH2D3A, EFNB1, GREB1, JUND, NPY1R, ZNF446, PNLIPRP3, UBXN2B, ISG20, ANK1, THAP2, FAM81A, GALNT4, MAFK, SERPINA1, PRICKLE1, TF, APOL6, EBAG9, GDAP2, RPP30, PLAAT1, SLC2A11, HMGB1, ARHGAP5, UQCRB, PDZD2, ZNF319, UBN2, TET2, AKR1E2, TCEA3, LSM11, GCNA, NKX1-1, LSR, PCDHA12, MMP15, OXNAD1, NLRC5, ATP8A1, POLR3H, OSBP2, ADH1B, YLPM1, ITGA2, MACF1, PHOSPHO2, GPM6B, SLC11A2, ZNF790, ABHD17B, RGS14, ABCA7, SLC16A7, FAM151A, LYSMD1, SLC35E4, SHPRH, NFAT5, VAV3, BICDL1, ANAPC16, MOB3B, REL, KRT10, GASK1B, PPP4R3B, DRD4, ZNF417, PPFIA2, AHCYL2, SERF1A, ZNF449, LRRK1, RBM12, TRDMT1, BTBD8, SEMA4D, CERT1, TPGS1, SLC25A23, HINT3, NLGN4Y, GAPDHS, CAGE1, RNF144B, FPR1, ATG14, KREMEN1, MMP23B, ST6GALNAC2, SHISA2, SERINC5, SPAG6, FBXO9, MRE11, NOCT, LRTOMT, PLEKHF2, MAGI1, IL6, CHIC1, ACOT11, NSG1, CDH24, NPB, CDKN1B, SOX9, CALB1, BCAM, ZNF292, POLR2I, KRT86, JUP, ZNF169, SCAI, TRAPPC2, GJD3, AMN, REEP6, PLD1, INPP5B, CD70, ZGRF1, KCNIP4, FPGT, BRWD3, MAF, RPL15, TNFSF12-TNFSF13, GULP1, FOXK1, KLHL17, SLC26A2, UBE3B, TRIB1, BCL11A, ADRB1, DTD2, PECAM1, CPLANE2, CCDC57, VPS41, EVI5, CTH, LRG1, XIAP, ERCC6L2, IZUMO4, TP53INP1, ZNF664, DGKH, RNF32, CFAP44, SETDB2, JMY, FBXL17, CD82, SHISA8, ANKS1B, RAP1A, LCOR, MORC3, NDUFS1, ZNF566, SPATA2L, SMIM8, METTL16, DHRS13, MMP17, ZNF460, ATXN3, GABRA2, MRAP, SPRYD7, POLN, SLCO2A1, TC2N, MISP, DNAAF3, MTX3, ENTPD2, SASS6, OLA1, MAML3, EPGN, SMOC1, FAM117B, ZNF829, WDFY3, CCND2, RILP, GNB1L, SACS, PLEKHA3

Column: NIHMS554252-supplement-4.xls-Sheet1-Unnamed_2
Genes (22): CLXN, GJA5, LCN2, GOLT1A, NFASC, KLK5, MMRN1, C11orf52, CD180, KIR2DL4, CHRM3, SIRPB2, ELF3, SULT2B1, KRT13, FUT6, KRT4, RLN2, KLK7, SPRR3, SPRR1B, CHI3L1

Column: NIHMS554252-supplement-7.xls-Sheet1-Unnamed_2
Caption: transiently induced transcripts (between 6 and 72 hr, n = 64; Figure 2B; Tables S1–**S6**)
Genes (61): CABCOCO1, LBH, TCL1B, SPOCK3, PCDH9, CD36, MAP3K12, GRAMD1C, APOE, BMERB1, FAM131B, CYB5R2, ACP3, COL5A3, EBF1, RASSF2, ALOXE3, MMRN1, KIAA0408, DDAH2, FILIP1L, EREG, H2AC6, CCDC102B, P2RX7, MMP1, SLC26A3, PLA2G4C, BMP5, SULT1B1, CD1A, ABCA9, SLITRK6, CDH18, PCDH18, MYOM1, TF, EVI2B, HOXA7, SNED1, PDE7B, IL33, SSTR1, UNC13D, H2BC21, CD1B, MMP13, GPRC5B, DEPP1, SAMSN1, HEPH, LUM, CXCL10, RECK, AMY2A, STAC2, AMY1B, TNFAIP6, STON1, ADAMTS5, MRGPRX3

Column: NIHMS554252-supplement-5.xls-Sheet1-Unnamed_2
Genes (325): PRRT2, KIF3C, CNTNAP1, UCN2, NAV3, SPINK13, ATP6V0A4, CES1, CFI, PRDM8, AQP9, SULT1E1, C2orf78, COL28A1, CLEC2B, ATP2A3, CERCAM, CYP4F11, CALCRL, SERPINE2, CYP27C1, FAM167A, N4BP2L1, SARDH, NEDD9, TMEM37, BOC, AR, SLC8A1, FAM114A1, IFI6, GMFG, H4C8, FLNC, FGF7, C1QTNF2, FOLR1, CMKLR2, NECTIN3, ORAI2, SPOCD1, SLIT3, LHX6, MT1G, PDCD1LG2, AWAT2, KLF17, F2RL2, B4GALNT1, PAPSS2, WIPF1, MYLK, OLAH, DES, BNC2, CPM, FBLN5, ZEB1, FOXN1, ANGPT1, GNG2, COL1A2, TPST1, CLIC3, SDC2, HHIPL2, CALHM3, RGCC, DIO2, APOD, YPEL4, IL33R, SLC7A11, GADD45B, INSC, NTRK1, TAS2R39, SEPTIN5, FSTL1, MYL9, SCUBE3, CTSS, FILIP1, TMEM217, DTX3, RBP4, CHI3L2, CRP, TMEFF2, C1QL1, POPDC1, APCDD1L, SLC45A1, FSD1, PLCE1, SCN8A, SYDE1, ADAMTS1, KDELR3, BDNF, WNK4, CCDC85A, ITGB3, ADM, LPAR1, GRID2, CYP19A1, GPR50, MAGED2, PROS1, TNXB, MASP1, RNASE4, RBM24, FYN, MGAM, CAPN5, ABCC9, CCDC74A, ZNF385D, COL6A2, TUBA1A, GLT8D2, SIAH3, EDNRB, ATG9B, EGF, SCG5, NR2F1, SLC4A8, VEGFC, ADGRB2, POSTN, GEM, RGS17, HKDC1, HAS2, IFIT1, SHISA3, FOLR3, TMEM45A, ADAMTS6, COPZ2, MRAP2, SPX, GAL3ST4, OTOF, CSGALNACT1, TGFB2, HOXC13, SAMD11, GRIK2, TFR2, OLFML3, SMARCA1, JAM2, PTPN22, H2BC11, MARCHF4, CCDC68, DRC8, HSD11B1, ARMC12, FN1, SMIM14, GCNT1, RHBDF1, SMCO3, GNG11, ACKR1, PPFIA4, GIPR, EVI2A, SYN1, MMRN1, CCDC85B, CDK5R2, RAB39B, PDK4, ZNF804A, PPP2R2B, CNRIP1, GLIS1, LAMA1, CST6, AKAP12, PGM2L1, NDNF, ZEB2, BEX2, TMEM169, ID2, RPGR, GFPT2, KLF12, COL3A1, FGF2, PPEF2, MOXD1, RGS11, EFEMP2, GAL, TMEM100, HEY1, CORO2B, SUSD5, GAB2, NES, RGS2, SLC46A3, IFI27, FBN1, DAB2, ADGRL4, DLC1, FRZB, PCDHB9, WNT5B, TAGLN, SYT11, PCDHGA6, ADAMTS12, CYP4F2, ANKRD1, BEX1, MATN3, DNAH8, SHC4, CLCNKB, TMEM59L, MCAM, PDZK1, PTX3, HMOX1, CCN2, IL11, FARP1, MYBPC1, MFAP4, UGT2A1, DUSP10, ANXA10, DOCK10, PLAC8, LPA, EFHD1, COL6A3, IFI44, SAMD9L, RHOB, LMCD1, RTL5, EVA1A, TF, MLLT11, TACC1, KRT34, OSGIN1, SLC38A4, B3GALT2, CADM3, PEA15, NEXN, FCGR2A, SERPING1, PDE9A, CDA, COL9A2, PLEKHH2, TFPI2, CHST2, CCDC184, SLC25A45, CHRNA9, DGKI, RGS7, SHISA4, CACNA1G, SLC6A16, OR1C1, CD163L1, SLC38A6, PCDH7, PRR16, ABCA8, CYP11A1, MDK, S1PR1, FAM24A, FNDC4, PRSS35, CPT1C, PIK3IP1, CREB3L1, HSPB8, LHFPL6, GLIPR2, NRCAM, CCDC80, ZCCHC24, PRSS23, PYROXD2, CIB2, PTGFR, ITGA1, CDH10, SLC44A2, S1PR3, SRGN, MYPN, TCEAL9, OMD, MMP19, LMNTD1, ATP8B2, TGM2, DOCK2, ECM1, ESM1, PDE1A, MUC13, TPM1, CCBE1, P4HA3, ADAM23
